Paper: PMC9127122
Source: Rummagene, which extracts columns of genes from supplementary tables. Genes are given as human symbols even where the study used another organism, and not in the table's order.

Column: mmc1.docx-0-Cytokines
Caption: Multimedia component 1
Genes (9): CCL2, CCL20, CCL22, CCL5, CCL7, CCL8, CXCL9, IL13, PPBP

Column: mmc1.docx-1-Genes
Caption: Multimedia component 1
Genes (21): CCL17, CCL18, CCL2, CCL22, CCL5, CCL7, CCL8, CD68, CXCL10, CXCL8, CXCL9, ICAM1, IFNG, IL1B, IL4, MRC1, PPBP, TGFB1, TIMP2, TNF, VEGFA

Column: mmc1.docx-2-Gene
Caption: Multimedia component 1
Genes (49): ACTA2, ACTG2, CALD1, CCL2, COL11A1, COL15A1, COL17A1, COL1A1, COL3A1, COL5A2, COL6A1, COL6A3, COL6A5, CXCL10, CXCL11, CXCL9, CXCR1, FLNA, IL18, IRF1, ITGA10, ITGA11, ITGA4, ITGA5, ITGB3, LAMB1, LAMB2, LMOD1, MMP1, MMP11, MMP13, MMP14, MMP16, MMP19, MMP2, MMP3, MMP7, MMP8, MMP9, MYH11, MYL9, SRC, STAT1, TIMP1, TIMP2, TIMP3, TIMP4, TNF, VCL
